Paper: PMC12092188
Gene lists read by software from the paper's tables and supplementary files (Rummagene). Names were converted to human gene symbols, whatever the organism studied; row order is not kept.

Column: 41380_2024_2838_MOESM2_ESM.xlsx-Table_S13-Unnamed_1
Genes (20): NLGN4X, PRPS2, HCCS, TLR8, TASL, FRMPD4, GRIA3, TAB3, XIAP, NR0B1, ARHGAP6, MID1, TLR7, STAG2, MSL3, GK, DMD, THOC2, TMSB4X, VCX3A

Column: 41380_2024_2838_MOESM2_ESM.xlsx-Table_S14-Unnamed_4
Genes (7): GRIA3, DACH2, PJA1, FRMPD4, DMD, WNK3, NLGN4X

Column: 41380_2024_2838_MOESM2_ESM.xlsx-Table_S14-Unnamed_5
Genes (11): ARHGAP6, GNL3L, TSR2, NALF2, MSL3, EFNB1, FGD1, CHM, PHF8, ITIH6, EDA

Column: 41380_2024_2838_MOESM2_ESM.xlsx-Table_S15-Unnamed_1
Genes (7): ADGRG4, ZNF280C, SLC9A7, MAP7D3, MTM1, MID1, NLGN4X
